Paper: PMC13603218
Gene lists read by software from the paper's tables and supplementary files (Rummagene). Names were converted to human gene symbols, whatever the organism studied; row order is not kept.

Column: v1.xml-Table_2-Gene
Genes (9): CCNE1 CCNT2 CDK4 CDK9 GAPDH JAK2 KRAS MYC STAT3
